Source: Rummagene, which extracts columns of genes from supplementary tables. Genes are given as human symbols even where the study used another organism, and not in the table's order.

Genes (5): DRD2, CHRNB2, CHRNA5, CHRNA3, ANKK1
Column: fpsyt-04-00114.nxml--Polymorphism

Paper: PMC3779859
